Paper: PMC11814324
Source: Rummagene, which extracts columns of genes from supplementary tables. Genes are given as human symbols even where the study used another organism, and not in the table's order.

Column: 41467_2025_56722_MOESM4_ESM.xlsx-Fig_3f-Unnamed_0
Genes (1934): A2M, AASS, ABCA4, ABCC3, ABCC9, ABI3, ABTB2, ABTB3, ACAN, ACCS, ACER3, ACOX2, ACP3, ACP5, ACSBG1, ACSF2, ACSM4, ACSM5, ACSS1, ACTA2, ADA, ADAM33, ADAMTS12, ADAMTS13, ADAMTS19, ADAMTS8, ADAMTS9, ADAMTSL2, ADAMTSL3, ADAP2, ADARB2, ADCY4, ADCY7, ADCY8, ADCYAP1, ADGRE5, ADGRL4, ADGRV1, ADIPOR2, ADM, ADM2, ADORA2A, ADORA2B, ADORA3, ADRA1B, ADRA1D, ADRA2A, ADRA2B, ADRB2, ADRB3, ADTRP, AEBP1, AFAP1L1, AFAP1L2, AHRR, AHSG, AIF1L, AJUBA, AKAP12, AKNA, AKR1B10, ALDH1A2, ALDH1A3, ALDH1L1, ALDH1L2, ALDOC, ALK, ALOX12, ALOX15, ALOX5, ALPL, ALS2CL, ALX1, ALX4, AMBP, AMDHD1, AMN, ANK1, ANKFN1, ANKK1, ANKRD29, ANKUB1, ANO1, ANO2, ANO5, ANTXR2, ANXA2, ANXA3, ANXA4, ANXA8, AOX1, APBB1IP, APCDD1, APLNR, APOE, APOLD1, AQP1, AQP2, AQP4, AQP5, ARAP1, AREG, ARHGAP24, ARHGAP25, ARHGAP28, ARHGAP30, ARHGAP8, ARHGAP9, ARHGEF16, ARHGEF19, ARHGEF5, ARMC3, ARSJ, ART3, AS3MT, ASAP3, ASB18, ASB4, ASCL1, ASCL2, ASIC2, ASIC4, ASPA, ATF3, ATF7IP2, ATP10A, ATP1A2, ATP2A3, ATP2C1, ATP2C2, ATP8B1, AXL, B3GNT3, B3GNT5, B3GNT7, B4GALNT2, BAG3, BAIAP2L1, BARHL2, BARX2, BATF, BATF3, BCAM, BCAN, BCAS1, BCHE, BCL2L11, BCL3, BCL6B, BDNF, BFSP1, BFSP2, BHLHE22, BHMT2, BIK, BIN2, BMF, BMP3, BMP4, BMP7, BMP8B, BMPR1B, BNC1, BNC2, BOC, BPIFA1, BPIFA2, BPIFB1, BST2, BTNL2, BUB1, C1QA, C1QB, C1QC, C1QL1, C1QL2, C1QL3, C1QL4, C1QTNF1, C1QTNF2, C1QTNF3, C1QTNF7, C2, C2CD4A, C2CD4D, C3, CACNA1G, CADPS2, CALB2, CALCA, CALCB, CALCOCO2, CALCR, CALD1, CAPN5, CARD14, CASZ1, CAV1, CBFB, CBLN1, CBLN2, CBLN4, CBS, CBX8, CBY2, CC2D2A, CCBE1, CCDC102A, CCDC125, CCDC136, CCDC3, CCDC38, CCDC60, CCDC80, CCK, CCKAR, CCM2L, CCN1, CCN2, CCN4, CCN5, CCNA1, CCND1, CCRL2, CD109, CD14, CD22, CD300A, CD300E, CD33, CD38, CD40, CD44, CD63, CD82, CD83, CD9, CD93, CD96, CDC42EP1, CDC50B, CDCA7L, CDH1, CDH20, CDH23, CDH3, CDH5, CDK1, CDK15, CDK18, CDK2, CDK6, CDKN1C, CDKN2A, CDKN2B, CDKN2C, CEACAM19, CEACAM20, CEBPD, CECR2, CELA1, CELA2A, CELSR1, CEMIP, CER1, CERKL, CFAP58, CFB, CFC1, CFI, CGAS, CGNL1, CH25H, CHAD, CHAF1B, CHAT, CHDH, CHODL, CHP2, CHRDL2, CHRM2, CHRNA3, CHRNA5, CHRNA6, CHRNB4, CHRND, CHRNG, CHST3, CHST8, CIB4, CIDEA, CIITA, CILP, CILP2, CIMAP1B, CKAP2, CKAP4, CLCA1, CLCF1, CLDN10, CLDN11, CLDN14, CLDN4, CLDN5, CLDN6, CLDN7, CLDN9, CLEC4F, CLEC4G, CLIC5, CLN3, CMTM5, CMTM7, CMTM8, CNGA1, CNKSR1, CNN1, CNPY1, COL12A1, COL13A1, COL14A1, COL16A1, COL18A1, COL1A1, COL1A2, COL22A1, COL24A1, COL26A1, COL27A1, COL2A1, COL4A3, COL5A1, COL5A2, COL5A3, COL6A3, COL6A5, COL6A6, COL8A2, COL9A2, COLEC12, COLGALT2, COMP, COPZ2, CORIN, COX4I2, COX6A2, CPA1, CPED1, CPLX3, CPM, CPNE7, CPT1A, CPT2, CPVL, CPZ, CRACR2B, CREB5, CRH, CRHBP, CRHR2, CRIP1, CRISPLD2, CRLF1, CRYAB, CRYBA2, CRYBB2, CRYBB3, CRYGD, CSF1, CSF3R, CSGALNACT1, CSPG4, CSRP1, CTBP2, CTHRC1, CTSH, CTXN3, CUX2, CX3CR1, CXCL1, CXCL11, CXCL12, CXCL14, CXCL16, CXCL2, CXCL5, CXCR4, CYBRD1, CYP19A1, CYP1B1, CYP24A1, CYP26A1, CYP26B1, CYP27A1, CYP27B1, CYTL1, CYYR1, DAAM2, DAB2, DAB2IP, DAPK2, DAW1, DBX1, DBX2, DCT, DCXR, DDAH1, DDAH2, DDX43, DEAF1, DEGS2, DENND2D, DENND3, DEPDC1B, DGKA, DIO3, DIPK1C, DKK1, DKK2, DLC1, DLEU7, DLK1, DLL4, DLX1, DLX2, DLX4, DMBX1, DMGDH, DMRT2, DMRTA1, DMRTA2, DNAAF3, DNAH11, DNAJC22, DNAJC5G, DNASE1L3, DNER, DOCK5, DOCK8, DOK1, DPF3, DPP4, DPP6, DPY19L2, DPYS, DRD1, DRD2, DRD5, DSCAM, DSP, DTX3L, DUOX1, DUOX2, DUOXA1, DUOXA2, DUSP4, DYSF, E2F7, E2F8, EBF1, EBF2, EBF3, EBF4, ECEL1, ECHDC2, ECHDC3, EDAR, EDARADD, EDN1, EDN3, EDNRA, EDNRB, EFCAB6, EFHD1, EFR3A, EFS, EGF, EGFLAM, EGFR, EGLN3, EIF2AK2, ELAVL2, ELAVL4, ELF5, ELFN1, ELK3, ELN, ELOVL3, EMID1, EMILIN2, EMP1, EMP2, EMX1, EMX2, EN1, EN2, ENDOU, ENPEP, ENPP1, ENPP2, ENPP6, ENTPD2, ENTREP1, EOMES, EPAS1, EPCAM, EPHB3, EPHB4, EPN3, EPO, EPS8L2, EPX, ERBB2, ERBB3, ERG, ERICH5, ESPN, ESR1, ESR2, ESRP1, ESRP2, ESRRB, ESRRG, ESYT3, ETNK2, ETNPPL, ETV4, EVA1A, EVA1C, EYA1, EYA2, EYA4, EZR, F11R, F13A1, F2RL1, FAM107A, FAM110C, FAM114A1, FAM149A, FAM162B, FAM167B, FAM181A, FAM20A, FAM89A, FARP1, FAS, FAT2, FAT4, FBLN2, FBLN7, FBP1, FBXL7, FCGBP, FCGR2B, FCGRT, FCRL6, FERD3L, FERMT1, FEV, FEZF1, FEZF2, FFAR4, FGA, FGD5, FGF1, FGF10, FGF20, FGF23, FGF5, FGF6, FGF8, FGFR1, FGFR2, FGFR3, FGFR4, FGFRL1, FGR, FIBIN, FITM2, FKBP6, FLI1, FLNC, FLT1, FLT3, FLT4, FMN1, FMNL3, FN1, FOXA1, FOXC1, FOXC2, FOXD1, FOXD4, FOXE1, FOXE3, FOXF1, FOXF2, FOXN4, FOXP4, FOXQ1, FOXS1, FREM1, FRMPD1, FRZB, FST, FUT1, FUT4, FXYD6, FXYD7, FZD10, FZD6, FZD7, FZD8, GAB1, GAL, GAL3ST1, GAL3ST4, GALNT15, GALNT6, GALNT9, GALR1, GALR2, GAS1, GATA2, GATA3, GATA4, GBP3, GBP5, GBP7, GBX1, GBX2, GCH1, GCHFR, GCM2, GCNT1, GCNT3, GCNT4, GDF11, GDF2, GDF5, GDF7, GEM, GFI1, GFI1B, GFRA1, GFRA2, GFRA3, GGACT, GGT1, GHSR, GIPC3, GJA1, GJA3, GJA5, GJB2, GJB3, GJB4, GJB5, GJB6, GJC1, GJC3, GLB1L2, GLDC, GLDN, GLI1, GLI2, GLIS1, GLIS3, GLP1R, GLRA1, GNA14, GNAS, GNE, GNG11, GNG2, GNGT2, GOT1L1, GPC2, GPC5, GPM6A, GPNMB, GPR156, GPR160, GPR17, GPR50, GPR6, GPR68, GPRC5B, GPRC5C, GRAMD2B, GRAP, GRB10, GREB1, GREM1, GRID2IP, GRIFIN, GRIK1, GRIK3, GRIN2C, GRIN2D, GRM6, GSDMD, GSG1, GSN, GSTK1, GSTT2, GSX2, GUCA1A, GUCY2D, H1-7, HACD2, HAND1, HAND2, HAPLN2, HAPLN3, HAS2, HCAR1, HCK, HCRTR1, HEBP2, HES1, HESX1, HEXB, HEY2, HFE, HHATL, HHEX, HHIP, HIVEP1, HJURP, HJV, HK2, HLX, HMCN1, HNF1B, HNF4A, HOGA1, HOMER2, HOMER3, HOPX, HOXA10, HOXA13, HOXA2, HOXA3, HOXA4, HOXA5, HOXA6, HOXB2, HOXB3, HOXB5, HOXC10, HOXC11, HOXC12, HOXC13, HOXC4, HOXC5, HOXC6, HOXC8, HOXC9, HOXD1, HOXD10, HOXD3, HOXD8, HOXD9, HPGD, HPSE, HPSE2, HS3ST2, HS3ST3A1, HS3ST3B1, HSD17B2, HSPA12B, HSPB1, HSPB2, HSPB8, HSPG2, HTR1A, HTR3B, HTRA1, HYCC1, HYDIN, ICAM1, ICAM2, ID1, ID2, ID3, IER2, IFI44, IFIH1, IFIT1, IFIT2, IFITM1, IFITM10, IFNA4, IFNA7, IFNL2, IGDCC3, IGDCC4, IGF1, IGF2, IGF2BP2, IGF2BP3, IGFBP1, IGFBP2, IGFBPL1, IGSF10, IGSF3, IKZF3, IL10RA, IL11, IL12A, IL12B, IL12RB2, IL15, IL17RB, IL18R1, IL21R, IL22RA1, IL27RA, IL33, IL5, IL5RA, IL9R, ILDR1, INHBB, INSL3, INSRR, IQCF3, IRF1, IRF4, IRF5, IRF6, IRF8, IRS4, IRX3, IRX5, IRX6, ISG20, ISL1, ISLR2, ISM2, ITGA1, ITGA3, ITGA4, ITGA7, ITGA8, ITGAM, ITGAX, ITGB4, ITGB5, ITGB6, ITIH1, ITIH2, ITIH5, ITK, ITPKB, ITPR2, ITPR3, ITPRIPL1, ITPRIPL2, IYD, IZUMO1, JAM2, KANK1, KANK4, KAZALD1, KCNA7, KCNC2, KCNC4, KCNE1, KCNE2, KCNE3, KCNG2, KCNH6, KCNIP1, KCNJ10, KCNJ16, KCNJ6, KCNJ8, KCNK10, KCNK12, KCNK15, KCNK5, KCNK6, KCNK9, KCNMB1, KCNMB2, KCNQ1, KCNS3, KCP, KCTD11, KCTD14, KDF1, KDR, KIF12, KIF18B, KIF22, KIF26A, KIRREL2, KISS1, KIT, KL, KLF14, KLF2, KLHL14, KLK13, KLK4, KLK6, KLRG2, KNDC1, KRT15, KRT18, KRT19, KRT35, KRT39, KRT5, KRT71, KRT8, KRT82, KRTAP5-1, KSR1, L1TD1, LAMA1, LAMA2, LAMA4, LAMA5, LAMB2, LAMC3, LAMP3, LATS2, LAYN, LBR, LBX2, LCN10, LCN8, LCP1, LCP2, LDB3, LDLRAP1, LEF1, LEPR, LFNG, LGALS3, LGALS9, LGR5, LHB, LHFPL2, LHFPL6, LHFPL7, LHX1, LHX2, LHX3, LHX4, LHX5, LHX6, LHX8, LHX9, LIMS2, LIN28A, LINGO4, LIPA, LIPC, LIPG, LITAF, LMAN1L, LMCD1, LMNTD1, LMO1, LMO7, LMX1A, LMX1B, LOX, LOXL1, LOXL3, LOXL4, LPAR1, LPAR3, LPIN3, LRAT, LRIT1, LRP2, LRP4, LRRC15, LRRC17, LRRC34, LRRC36, LRRC38, LRRC43, LRRC63, LRRC75B, LRRIQ4, LRRK1, LRRN4, LSP1, LSR, LTB4R2, LTBP1, LTBP2, LTBP4, LTBR, LUZP2, LVRN, LY6G6C, LY75, LYG1, LYN, LYPD3, LYPD5, LYPD6B, LYPD8, MAF, MAFB, MAFF, MAG, MAL, MALL, MAMDC2, MAML2, MANBA, MAPK12, MAPK13, MAPK15, MAPKAPK2, MAPKAPK3, MASP1, MAST1, MAST4, MATN3, MATN4, MBLAC1, MBOAT1, MC3R, MC4R, MCAM, MCC, MCOLN2, MCOLN3, MDFIC, MDGA1, MECOM, MEF2B, MEGF10, MEGF11, MEGF6, MEOX1, MEOX2, MERTK, MESP1, MET, METRN, METRNL, MFAP5, MFSD2B, MICALL2, MIXL1, MKI67, MKRN3, MKX, MLKL, MLPH, MLXIPL, MMP14, MMP2, MMP25, MMP28, MMP9, MMRN2, MNX1, MOB3B, MOBP, MOCOS, MOGAT2, MOXD1, MPZL2, MPZL3, MREG, MROH2A, MROH6, MSX1, MSX2, MTARC1, MTCL2, MTFR1, MTSS2, MTUS1, MUC20, MUC5AC, MYH14, MYL9, MYLK, MYLK2, MYO10, MYO16, MYO18B, MYO1E, MYO5B, MYO7A, MYOCD, MYOD1, MYOF, MYOM3, MYRF, NAGS, NANOG, NAPSA, NCCRP1, NCKAP5, NCMAP, NDNF, NDRG1, NEIL2, NEIL3, NELL1, NES, NEURL3, NEUROD1, NEUROD2, NEUROD6, NFATC1, NFATC4, NFE2, NFE2L2, NFE2L3, NFIA, NFIX, NGB, NGF, NHERF1, NHLH2, NHSL1, NIBAN1, NID2, NIPAL1, NIPAL4, NKD1, NKD2, NKPD1, NKX1-2, NKX2-1, NKX2-2, NKX2-5, NKX6-1, NKX6-2, NKX6-3, NMUR2, NOBOX, NOD1, NODAL, NOG, NOS2, NOTCH1, NOTCH4, NOTUM, NOXA1, NPAS1, NPAS3, NPHS1, NPHS2, NPNT, NPPB, NPPC, NPR1, NPR3, NPW, NPY, NPY4R, NR2E1, NR2F1, NR2F2, NR4A2, NR5A1, NR5A2, NRARP, NRG4, NRIP3, NRN1, NRP2, NTF3, NTN1, NTN4, NTNG2, NTRK1, NTSR1, NUPR1, NXN, NXNL2, NXPH1, NYNRIN, OAF, OAS2, OBSCN, OC90, OCLN, OLFML2B, OLIG1, OLIG2, OMP, ONECUT1, ONECUT2, ONECUT3, OOEP, OPLAH, OPN4, OPRD1, ORM2, OSMR, OSR2, OTOP1, OTOP2, OTOP3, OTP, OTX1, OVCH2, OVOL1, OVOL2, OXR1, OXT, OXTR, P2RX5, P2RX7, P2RY2, PADI2, PALD1, PALLD, PALM2AKAP2, PAMR1, PAPPA, PAPPA2, PAPSS2, PAQR7, PARD3B, PARP12, PARP14, PARP9, PARVB, PAWR, PAX2, PAX3, PAX5, PAX6, PAX7, PAX8, PAX9, PBK, PCDH15, PCDH18, PCDH8, PCDHB2, PCDHGA1, PCK1, PCSK9, PCTP, PDE1A, PDE1C, PDE3A, PDE5A, PDE8A, PDGFRA, PDGFRB, PDK4, PDLIM1, PDLIM2, PDLIM3, PDLIM4, PDPN, PDYN, PDZRN4, PEAR1, PERM1, PEX11G, PFDN4, PGM5, PHACTR2, PHACTR3, PHACTR4, PHGDH, PHLDA2, PHLDA3, PHLDB2, PHLDB3, PIEZO2, PIF1, PIK3AP1, PIK3CD, PIP5K1B, PIRT, PITX1, PITX2, PKD1L2, PKD2L1, PKDREJ, PKIB, PKLR, PKP1, PLA2G4D, PLA2R1, PLAAT3, PLAU, PLCB4, PLCD4, PLCG2, PLD1, PLEK2, PLEKHA7, PLEKHD1, PLEKHF1, PLEKHG1, PLEKHG3, PLEKHG6, PLOD2, PLSCR1, PLTP, PLVAP, PM20D1, PMEL, PMP22, PNLIPRP2, PNOC, POLE, POM121L2, POPDC3, POU2AF1, POU2F3, POU4F1, POU4F2, POU5F1, PPARA, PPFIBP2, PPIC, PPM1E, PPM1J, PPP1R14A, PPP1R18, PPP1R36, PPP1R3B, PPP1R3G, PRDM1, PRDM12, PRDM13, PRDM16, PRDM6, PRDM8, PRF1, PRKAG3, PRKCD, PRKCQ, PRKG1, PRLR, PROB1, PROCR, PRODH, PROK1, PROKR1, PROKR2, PROM1, PROM2, PROS1, PROSER2, PROX1, PROZ, PRR15, PRR5, PRR5L, PRRX1, PRSS12, PRSS16, PRSS33, PRSS36, PRSS8, PRUNE2, PSD2, PSD4, PSMB8, PSMB9, PSTPIP1, PTF1A, PTGDR, PTGDS, PTGER2, PTGER4, PTGES, PTGFR, PTGIS, PTGR1, PTH1R, PTH2R, PTHLH, PTPN14, PTPN18, PTPN21, PTPN3, PTPRK, PTPRM, PTPRU, PTX3, PXDC1, PXMP2, PYROXD2, PYY, QPRT, QRFP, R3HDML, RAB11FIP1, RAB17, RAB37, RAB3IL1, RAG1, RAMP3, RANBP3L, RAPGEF3, RARA, RARRES1, RASA4, RASEF, RASGRP3, RASL12, RASSF4, RASSF5, RBM47, RBMS2, RBMXL2, RBP2, RBP3, RBPJ, RBPJL, RBPMS, RBPMS2, RD3L, REC114, RET, RFTN2, RFX4, RGL3, RGR, RGS10, RGS3, RGS5, RGS6, RHBDF1, RHBG, RHCG, RHOC, RHOJ, RHPN2, RIGI, RIN2, RIN3, RIPK3, RIPPLY3, RMI2, RNF135, RNF152, RNF220, ROR2, RORC, RP1L1, RRAS2, RSPO2, RSPO3, RSPO4, RTBDN, RTKN, RTN4RL2, RUNX1, RUNX2, RXFP2, RXFP3, S100A11, S1PR1, S1PR3, S1PR5, SACK1G, SACK1H, SALL1, SALL2, SALL3, SALL4, SAPCD2, SARDH, SATB2, SBSPON, SCARA3, SCARF2, SCIN, SCNN1A, SCP2D1, SCRG1, SCUBE1, SCUBE2, SDC1, SDC4, SDK1, SEC31B, SELE, SELP, SEMA3C, SEMA3D, SERINC2, SERPINB9, SERPING1, SERTM1, SEZ6L, SFI1, SFMBT2, SFRP1, SFRP2, SFRP5, SGK2, SGSH, SH2D2A, SH3BP2, SH3PXD2B, SH3TC1, SH3TC2, SHANK2, SHC4, SHE, SHH, SHISA3, SHISAL2A, SHISAL2B, SHOX2, SHROOM1, SHROOM3, SIDT1, SIM1, SIM2, SINHCAF, SIPA1L2, SIX1, SIX2, SIX4, SIX6, SKAP1, SKAP2, SKOR1, SKOR2, SLA, SLC10A4, SLC12A4, SLC12A7, SLC13A3, SLC13A4, SLC13A5, SLC14A1, SLC16A12, SLC16A9, SLC17A6, SLC17A7, SLC18A2, SLC1A3, SLC1A5, SLC1A7, SLC22A7, SLC25A21, SLC25A48, SLC26A11, SLC26A4, SLC26A9, SLC2A10, SLC2A4, SLC2A9, SLC30A2, SLC30A3, SLC34A2, SLC35D3, SLC35F2, SLC38A3, SLC38A4, SLC40A1, SLC41A3, SLC43A1, SLC43A3, SLC44A3, SLC45A3, SLC46A2, SLC47A1, SLC47A2, SLC4A5, SLC5A1, SLC5A8, SLC67A1, SLC6A12, SLC6A13, SLC6A18, SLC6A3, SLC6A4, SLC6A5, SLC7A10, SLC7A11, SLC8A1, SLC8B1, SLC9A3, SLC9A4, SLCO2B1, SLFN5, SLIT2, SLPI, SMAD6, SMAGP, SMCO3, SMLR1, SMO, SMOC1, SMOC2, SMTN, SMTNL2, SMYD2, SNCG, SNED1, SNTB1, SNX31, SNX33, SNX8, SOCS3, SORBS3, SOST, SOSTDC1, SOX1, SOX13, SOX17, SOX18, SOX2, SOX21, SOX3, SOX5, SOX6, SOX7, SOX9, SP110, SP140, SP5, SP7, SP8, SP9, SPACA3, SPAG16, SPAG6, SPARC, SPATA20, SPATA45, SPC25, SPHK1, SPINK7, SPINT3, SPRY4, SPSB1, SPSB4, SRGN, SRMS, SSPN, SST, SSTR1, ST14, ST6GAL1, ST8SIA6, STAG3, STAT4, STAT5A, STEAP3, STEAP4, STK17B, STMN1, SUCLG2, SULF2, SUSD3, SUSD5, SVEP1, SWAP70, SYCN, SYDE1, SYNC, SYNGR2, SYNPO2L, SYNPR, SYPL2, SYT13, SYT15, SYT17, SYT2, SYTL2, TAC1, TACR1, TACR2, TAFA1, TAFA3, TAFA4, TAGLN2, TAL1, TAL2, TAP1, TAP2, TBR1, TBX1, TBX15, TBX18, TBX2, TBX3, TBX4, TBX5, TBXAS1, TCEA3, TCF15, TCF21, TCF24, TCF7L2, TCN2, TCP11L2, TDRD6, TEAD2, TEAD4, TEC, TECTA, TEK, TEKT3, TEKT4, TENT5A, TENT5B, TENT5C, TET1, TEX26, TFAP2A, TFAP2B, TFAP2D, TFAP2E, TFCP2L1, TFEB, TG, TGFB1, TGFBI, TGIF1, TGM2, TGM3, TH, THBS2, THEMIS2, THSD1, THSD4, THSD7B, TIAM2, TICAM2, TICRR, TIFA, TINAGL1, TJP2, TLE2, TLE3, TLX1, TLX2, TMC5, TMC6, TMC8, TMEM100, TMEM108, TMEM119, TMEM132C, TMEM154, TMEM163, TMEM171, TMEM176A, TMEM176B, TMEM200C, TMEM213, TMEM215, TMEM220, TMEM225, TMEM233, TMEM235, TMEM255B, TMEM26, TMEM39A, TMEM45B, TMEM51, TMEM52, TMEM63A, TMEM98, TMIE, TMPRSS13, TMPRSS2, TNC, TNFAIP2, TNFAIP6, TNFAIP8, TNFRSF10B, TNFRSF12A, TNFRSF13C, TNFRSF1A, TNFRSF1B, TNFRSF8, TNFSF15, TNS1, TNS3, TNXB, TOX2, TPH1, TPH2, TRABD2B, TRAF4, TRAM1, TREH, TREML1, TRH, TRIL, TRIM14, TRIM16, TRIM25, TRIM36, TRIM47, TRIM50, TRIM58, TRIM6, TRIM67, TRIM69, TRIM7, TRIOBP, TRPA1, TRPC3, TRPM1, TRPM5, TRPM6, TRPM8, TRPV4, TSHR, TSHZ2, TSHZ3, TSKU, TSLP, TSPAN11, TSPAN15, TSPAN18, TSPAN32, TSPO, TSPO2, TTC12, TTLL6, TUBA1C, TUBA8, TUBB1, TUBB2B, TUBB6, TULP1, TUNAR, TWIST1, TXNIP, TYMP, UACA, UBASH3A, UCMA, UCN, UCP1, UCP2, UHRF1, UNC5B, UNC5CL, UNC93B1, UPK1B, UPK3BL1, UPP1, UROC1, USH2A, USP18, USP37, USP44, USP6NL, UTF1, UTS2R, VAMP5, VAMP8, VANGL1, VASH2, VAV1, VAX1, VAX2, VDR, VEPH1, VGLL3, VIM, VIPR2, VIT, VSIG10, VSNL1, VSTM4, VSX1, VSX2, VWA2, VWC2, VWF, WDR72, WDR86, WFDC1, WFDC13, WFDC2, WFDC9, WFIKKN2, WIF1, WNK4, WNT10A, WNT10B, WNT11, WNT16, WNT2B, WNT3, WNT3A, WNT5A, WNT5B, WNT6, WNT7B, WNT8B, WNT9B, WRAP73, WSCD1, WT1, XAF1, XDH, ZAP70, ZBTB16, ZBTB7B, ZC3H12A, ZC3HAV1, ZCCHC24, ZDBF2, ZEB2, ZFP36L1, ZFP36L2, ZFP57, ZIC1, ZIC2, ZIC3, ZIC4, ZIC5, ZMYND15, ZPBP2, ZYG11A

Column: 41467_2025_56722_MOESM4_ESM.xlsx-Fig_6k-Cemitool_analysis_of_euchrom_score
Genes (567): ABCA13, ABCA4, ABCC4, ABCG1, ABR, ABTB3, ACTA1, ADAMTS18, ADAMTSL1, ADAMTSL2, ADGRA3, ADGRB1, ADGRL1, ADGRL3, ADGRV1, ADRA2C, AFAP1, AFF3, AGAP1, AGBL4, AHDC1, AJAP1, AMZ1, ANK1, ANK3, ANKRD33B, ANKRD44, ANKRD63, ANO1, ANXA4, AP1G2, APBA2, APP, ARAP2, ARHGAP18, ARHGAP22, ARHGAP23, ARHGAP26, ARHGAP27, ARHGEF10L, ARHGEF26, ARRDC3, ASB2, ASIC4, ASS1, ASXL3, ATF3, ATOH8, BACH1, BACH2, BANP, BCAR3, BCL11B, BEGAIN, BMAL1, BMPR1B, CACNA1A, CACNA1C, CACNA1E, CACNA1G, CACNA1H, CACNA1I, CACNA2D2, CACNG4, CALCOCO1, CALN1, CAMK1G, CAMTA1, CBFA2T3, CBX4, CBX8, CCDC33, CCDC85A, CCDC85C, CCDC88C, CCL1, CD47, CDH13, CDH2, CDH22, CDH23, CDH26, CDH4, CDH6, CDHR3, CDK14, CDK5RAP2, CDKAL1, CHD7, CHMP6, CHN2, CHST15, CHST8, CHSY3, CLMN, CLNK, CMIP, CNKSR3, CNTN2, COL15A1, COL16A1, COL22A1, COL23A1, COL25A1, COL26A1, COL4A2, CORO2A, CORO2B, CPN1, CPNE5, CPXM2, CPZ, CRACR2B, CRB1, CRB2, CREB3L2, CRHR1, CRMP1, CTBP2, CTIF, CUEDC1, CUX1, CUX2, CYP26B1, CYTH4, DAB1, DAB2IP, DAGLA, DCLK1, DCP2, DCT, DHX35, DIRAS2, DKK2, DLGAP2, DLK1, DMRTA2, DOCK1, DOCK2, DOCK9, DPF3, DPP6, DSCAM, ECE1, EDIL3, EDN2, EFCAB6, EFNB1, EGFLAM, ELAVL2, ELMO1, EML1, EML6, ENPP7, EPHA8, EPHB2, EPS8, ERFL, ERG, ERI3, ETS2, ETV6, EXT1, EYA1, EYA2, FAM110B, FAM171A1, FAM178B, FAM3C, FARP1, FBLN2, FBN2, FBXO2, FBXW7, FER1L6, FGFR2, FGGY, FHOD3, FIBCD1, FIGN, FILIP1L, FKBP5, FMNL2, FOXO3, FOXO6, FRMD4B, FSTL4, FZD1, GABBR2, GAD1, GALNT2, GAS7, GATA6, GBX2, GDPD5, GFRA1, GFRA2, GLIS1, GLIS3, GNAL, GNAZ, GOLIM4, GPC6, GPR39, GPR88, GRID1, GRIK3, GRIK4, GRIN2A, GRM4, GTF3C1, HACD2, HDAC2, HDAC4, HDAC9, HHAT, HIPK2, HIVEP3, HMCN2, HPCAL1, HRH1, HTR6, HTRA3, HUNK, IGF1R, IGSF21, INHBB, INPP5D, INSYN2B, IQSEC3, IRX1, ITGA5, ITGA9, ITPK1, ITPR2, JAG2, JDP2, JPH3, KAZN, KBTBD11, KCNAB1, KCNG1, KCNH1, KCNH3, KCNK1, KCNK2, KCNMA1, KCNN2, KCNN3, KCTD1, KIRREL3, KLHL14, KLHL30, KNDC1, KSR1, LBX1, LDB3, LEP, LHCGR, LINGO1, LMNTD1, LMO7, LRFN2, LRIG1, LRMDA, LRRC4B, LRRFIP1, MAD1L1, MAFB, MAGI1, MAP3K7, MAPKAPK3, MARCHF1, MARCHF11, MBNL1, MBP, MCC, MCF2L, MDGA1, MEAK7, MED27, MEGF11, MEGF9, MGAT5B, MICAL2, MICAL3, MPDZ, MPP7, MPPED1, MROH5, MSI2, MTA1, MTCL2, MTSS1, MYO10, MYO16, MYO1B, MYO5C, MYO7A, MYT1L, NAV2, NCKAP5, NCOR2, NCS1, NDRG1, NDST3, NECTIN3, NEDD4L, NEURL1B, NFIX, NHSL1, NIBAN2, NKAIN3, NKD1, NKX3-2, NMUR2, NOL4, NOS1, NPHP4, NPTX2, NR5A1, NRG1, NRXN2, NTNG2, NTRK3, NUP210, OBSCN, OLFM1, ONECUT1, OPCML, OPTC, OSBPL10, OSBPL1A, OSBPL5, OTX1, OXR1, PACSIN2, PALLD, PAPLN, PARP8, PARVB, PCBP3, PCDH15, PCK1, PCP4, PCSK6, PDCD1, PDE10A, PDE1C, PDE4B, PDE4D, PDE7B, PDGFA, PDLIM2, PEBP4, PEPD, PHACTR3, PITPNM3, PKD1L1, PKNOX2, PLA2G4B, PLA2G5, PLB1, PLCH2, PLEKHA6, PLEKHH1, PLXNA1, PLXNA2, PLXND1, POPDC3, POR, POU3F1, POU6F2, PPARD, PPFIBP2, PPM1L, PREX1, PREX2, PRICKLE1, PRIMA1, PRKAG2, PRKCH, PRKCZ, PRKN, PRR5, PSAPL1, PSD3, PTP4A3, PTPN11, PTPN5, PTPRD, PTPRF, PTPRG, PTPRM, PTPRS, PTPRT, PWWP3A, RAB28, RAI14, RAP1GAP2, RAPGEF1, RAPGEF2, RAPGEF5, RARA, RASA3, RASGRF1, RASSF8, RBFOX1, RBFOX3, RBM19, RBM20, RBMS3, RCN1, RFX4, RGS3, RGS8, RIC8B, RIMS4, RIPOR2, RNF144A, RNF220, RPH3A, RPH3AL, RPRML, RPS6KA2, RPS6KC1, RPTOR, RREB1, RTN4RL2, RUNX1T1, RXRA, RXRG, RYBP, SARDH, SBK1, SCN5A, SCUBE1, SDC3, SDK2, SEMA3F, SEMA4D, SEMA5A, SEMA6A, SEMA6D, SEPTIN9, SERINC5, SEZ6L, SFRP1, SGCD, SGK1, SH3PXD2A, SHANK1, SHANK2, SHISA9, SHISAL1, SIPA1L2, SIX3, SKA1, SKOR1, SLA, SLC10A7, SLC37A1, SLC44A1, SLC4A4, SLC6A1, SLC6A5, SLC9A1, SLIT1, SLIT3, SMAD7, SMARCD3, SMCO4, SMUG1, SMURF1, SND1, SORCS2, SORL1, SPATS2L, SPEG, SPOCK1, SRXN1, SSBP3, SSTR5, ST18, ST6GAL1, ST6GALNAC3, STK39, STOX2, STUM, SULF1, SULF2, SYNE1, SYNE2, SYNPO, SYT2, SYT7, TACC1, TAFA5, TANC1, TAS1R2, TBC1D21, TBC1D22A, TCERG1L, TCF7L2, TDRD3, TEAD3, TENM2, TENM3, TENM4, TET2, TFAP2E, TGFA, THSD7B, TIAM1, TIAM2, TMCC3, TMEM131L, TMEM132C, TMEM163, TMEM200A, TMEM37, TMPRSS6, TNR, TNRC6C, TNS1, TNS3, TOX, TOX2, TOX3, TRABD2B, TRAM2, TRIM2, TRIM32, TRIO, TRPC7, TRPV4, TSC22D1, TSPAN14, TSPAN18, TSPAN9, TTC32, TTC34, TTC39B, TXNRD1, UNC5C, VAV3, VDAC1, VGLL4, VPS13D, VPS8, VRK1, VSTM2L, VWA5B1, WASF3, WHRN, WNK2, WNT11, WNT7B, WSCD2, WWOX, XRRA1, XYLT1, YTHDF3, ZBTB16, ZBTB7C, ZCCHC24, ZNF423

Column: 41467_2025_56722_MOESM4_ESM.xlsx-Fig_6l-M2_only
Genes (39): ADGRL3, AGBL4, ANK1, ARHGAP22, ATF3, ATOH8, BANP, CHSY3, COL15A1, CTBP2, CUEDC1, DOCK1, ELAVL2, HIPK2, IQSEC3, LDB3, LEP, LHCGR, LMNTD1, LRFN2, MSI2, NMUR2, PARVB, PCK1, PCSK6, PEPD, PLEKHH1, PLXNA1, PTPRM, PTPRT, RASGRF1, SCN5A, SHISAL1, TANC1, TAS1R2, TCERG1L, TTC34, XYLT1, ZBTB7C

Column: 41467_2025_56722_MOESM4_ESM.xlsx-Fig_6l-Overlap_M2_cluster1
Genes (20): DMRTA2, DPF3, ERG, GBX2, GFRA1, IRX1, LBX1, MAFB, MYO7A, NKX3-2, NR5A1, ONECUT1, OTX1, RNF220, RTN4RL2, SLC6A5, TCF7L2, TOX2, TSPAN18, ZBTB16

Column: 41467_2025_56722_MOESM4_ESM.xlsx-Fig_6l-Cluster1_only
Genes (681): ABTB3, ADAMTS14, ADAMTS8, ADAMTS9, ADAMTSL2, ADCY4, ADCYAP1, ADM, ADORA2A, ADRA1D, ADRA2A, ADRA2B, AFAP1L2, AJUBA, ALDH1A2, ALK, ALPL, ALS2CL, ALX1, ALX3, ALX4, AMN, ANKRD60, AQP5, ARHGAP9, ARHGEF19, ARSI, ASCL2, ASIC4, ATOH1, ATP2A3, B4GALNT2, BAIAP2L1, BARHL1, BARHL2, BARX1, BARX2, BCAN, BCL2L11, BCL6B, BDKRB2, BDNF, BHLHE22, BHLHE23, BIK, BMF, BMP4, BMP7, BNC1, BSX, C1QL1, C1QL2, C1QL4, C1QTNF1, CACNA1G, CARD10, CASTOR1, CASZ1, CBLN1, CBX8, CCDC102A, CCN1, CCND1, CD24, CD82, CDC42EP1, CDH3, CDKN1C, CDKN2A, CDX1, CDX2, CELSR1, CERKL, CHAT, CHRDL2, CHRNA3, CHST3, CHST8, CILP2, CKAP4, CLCF1, CLDN3, CLDN5, CLDN6, CLDN7, COL12A1, COL13A1, COL18A1, COL1A1, COL26A1, COL27A1, COL2A1, COL5A1, COMP, CPLX3, CPNE7, CRACR2B, CRISPLD2, CRLF1, CRYBA2, CRYBB1, CUX2, CXCL12, CXCL14, CXCR4, CYP1B1, CYP24A1, CYP26A1, CYP27B1, DBX1, DEGS2, DHH, DIO3, DLK1, DLL4, DLX1, DLX2, DLX3, DLX4, DMBX1, DMRT2, DMRT3, DNAJC22, DOK1, DRGX, DSP, DUOX2, DUOXA2, DUSP4, EBF1, EBF2, EBF3, EBF4, ECEL1, EDN1, EFHD1, EFS, ELFN1, ELN, ELOVL3, EMID1, EMILIN3, EMX1, EMX2, EN1, EN2, ENTPD2, EOMES, EPAS1, EPHA2, EPHB4, ESPN, ESRP1, ESRP2, ESRRG, ESX1, ETV4, EVX1, EVX2, FAM110D, FAM89A, FARP1, FAT4, FBLN2, FEV, FEZF1, FEZF2, FGD5, FGF4, FGF8, FGFR3, FIGNL2, FLI1, FLNC, FLT1, FOXA1, FOXA2, FOXB1, FOXB2, FOXC1, FOXC2, FOXD1, FOXD2, FOXD3, FOXD4, FOXE1, FOXE3, FOXF1, FOXF2, FOXI3, FOXL1, FOXL2, FOXN4, FOXP4, FOXQ1, FST, FXYD7, FZD10, FZD2, FZD7, GALNT9, GALR2, GATA2, GATA3, GATA4, GATA5, GATA6, GBX1, GDF6, GDF7, GFI1, GFRA2, GFY, GGT1, GJB2, GJB3, GLI1, GLI2, GNAS, GNG2, GNGT2, GPR50, GPRC5B, GPRC5C, GRHL2, GRIFIN, GRIK3, GRIN2C, GRIN2D, GRM6, GSC, GSX1, GSX2, HAND1, HAND2, HCRTR1, HELT, HES1, HES2, HES3, HHATL, HHEX, HK2, HLX, HMGA2, HMX1, HMX2, HMX3, HNF1B, HOXA1, HOXA10, HOXA11, HOXA13, HOXA2, HOXA3, HOXA4, HOXA5, HOXA6, HOXA7, HOXA9, HOXB1, HOXB13, HOXB2, HOXB3, HOXB4, HOXB5, HOXB6, HOXB7, HOXB8, HOXB9, HOXC10, HOXC11, HOXC12, HOXC13, HOXC4, HOXC5, HOXC6, HOXC8, HOXC9, HOXD10, HOXD11, HOXD12, HOXD13, HOXD3, HOXD4, HOXD8, HOXD9, HS3ST3B1, HS3ST6, HSPG2, HTRA1, ICAM1, ICOSLG, ID1, ID2, ID3, IER2, IFITM10, IGDCC3, IGF1, IGF2, IGF2BP1, IGF2BP3, IGFBP2, IGSF3, IHH, IL4R, IL6R, INHBB, INSL3, INSRR, IRF4, IRF5, IRF8, IRS4, IRX2, IRX3, IRX4, IRX5, IRX6, ISL2, ISLR2, ITGA3, ITGB4, ITPKB, ITPR3, ITPRIPL2, KCNC4, KCNG2, KCNJ6, KCNK12, KCNK15, KCNK9, KCNQ1, KCP, KCTD11, KDR, KIF26A, KIRREL2, KLRG2, LAD1, LAMA5, LAMC3, LDLRAP1, LEF1, LFNG, LGR5, LHX1, LHX2, LHX3, LHX5, LHX6, LHX8, LHX9, LIN28A, LIPG, LMO1, LMX1A, LMX1B, LOXL1, LOXL3, LRP2, LRRC15, LRRC38, LTB4R, LTBP2, LTBP4, MAFF, MAPK12, MAPK15, MAST1, MATN4, MCAM, MDFI, MEGF11, MEGF6, MESP1, MKX, MLXIPL, MNX1, MROH6, MSX1, MSX2, MTCL2, MTSS2, MYL3, MYLK2, MYO5B, MYOD1, NAGS, NCCRP1, NDRG1, NES, NEUROD1, NEUROD2, NEUROG1, NEUROG2, NEUROG3, NFATC1, NFATC4, NGFR, NHERF1, NHLH2, NKD1, NKPD1, NKX1-1, NKX1-2, NKX2-1, NKX2-2, NKX2-3, NKX2-4, NKX2-5, NKX2-6, NKX6-1, NKX6-2, NOG, NOTUM, NPAS1, NPAS3, NPHS1, NPR1, NPR3, NR2E1, NR2F2, NRARP, NRN1, NRP2, NTF3, NTF4, NTN1, NTN4, NTNG2, NTRK1, NTSR1, NXPH1, NXPH4, OBSCN, OLIG1, OLIG2, OLIG3, OMP, ONECUT2, ONECUT3, OSR1, OSR2, OTOP1, OTP, OTX2, OVOL1, OVOL2, OXT, P2RY2, PADI2, PALD1, PAX1, PAX2, PAX3, PAX5, PAX6, PAX7, PAX8, PAX9, PCDH8, PDGFRA, PDLIM2, PDLIM4, PDX1, PFDN4, PGF, PHLDA2, PHLDB3, PHOX2A, PHOX2B, PIF1, PITX1, PITX2, PITX3, PKP1, PLEKHG3, PLEKHG6, PMAIP1, PNOC, POU4F1, POU4F2, POU4F3, PPM1J, PPP1R18, PRDM1, PRDM12, PRDM13, PRDM14, PRDM16, PRDM6, PRDM8, PRKCD, PROB1, PROX1, PRPH, PRRX1, PRSS16, PSD2, PSMB8, PTF1A, PTH1R, PTH2, PTHLH, PTPN14, PTPRU, PVALB, QRFP, RAB20, RAPGEF3, RARA, RASSF10, RASSF5, RAX, RBPJL, RBPMS, RBPMS2, RET, RFX4, RGL3, RGS10, RHBDF1, RHOC, RIN3, RXFP3, S1PR5, SACK1G, SACK1H, SALL1, SALL3, SALL4, SAPCD2, SATB2, SCARF2, SCUBE1, SDC1, SDK1, SEZ6L, SFMBT2, SFRP2, SFRP5, SGSH, SH3PXD2B, SHC4, SHISA3, SHISA8, SHOX2, SIM1, SIM2, SIX1, SIX2, SIX4, SIX6, SKOR1, SKOR2, SLC18A3, SLC26A11, SLC2A4, SLC30A3, SLC35D3, SLC38A3, SLC6A4, SLC7A10, SLCO2B1, SMAD6, SMAGP, SMTNL2, SNED1, SOCS3, SORBS3, SOST, SOX1, SOX10, SOX14, SOX17, SOX18, SOX21, SOX3, SOX6, SOX7, SOX9, SP5, SP8, SP9, SPHK1, SPRY4, SPSB1, SPSB4, SULF2, SUSD3, SYT2, TAFA3, TAGLN2, TAL1, TBR1, TBX1, TBX15, TBX18, TBX2, TBX20, TBX21, TBX3, TBX4, TBX5, TBXT, TCEA3, TCF15, TCF21, TEAD4, TFAP2A, TFAP2B, TFAP2C, TFAP2E, TGFB1, TGFBI, TGIF1, TINAGL1, TLE2, TLE3, TLX1, TLX2, TLX3, TMC6, TMC8, TMEM132C, TMEM163, TMEM51, TMIE, TMPRSS2, TNFAIP2, TNFRSF13C, TNFRSF1A, TNS1, TNXB, TRAF4, TRIL, TRIM67, TRPV4, TSKU, TUBB2B, TUBB6, TULP1, TWIST1, UCN, UNC5B, UNCX, USH1G, USP44, UTF1, VASH2, VAX1, VAX2, VSX2, VWA2, WDR86, WNK4, WNT10A, WNT10B, WNT11, WNT2B, WNT3, WNT3A, WNT5A, WNT6, WNT7B, WNT9A, WNT9B, WRAP73, WT1, ZBTB7B, ZCCHC24, ZDBF2, ZFP36L1, ZFP36L2, ZIC1, ZIC2, ZIC4, ZIC5, ZNF423
